Paper: PMC12704423
Source: Rummagene, which extracts columns of genes from supplementary tables. Genes are given as human symbols even where the study used another organism, and not in the table's order.

Column: gaaf055.nxml-Table_2-Epigenetic_modifiers
Genes (9): DNMT1, DPPA3, KDM1A, KDM1B, KDM2B, SETD2, TRIM28, UHRF1, ZFP57
